Source: Rummagene, which extracts columns of genes from supplementary tables. Genes are given as human symbols even where the study used another organism, and not in the table's order.

Genes (1134): CCDC152, ACER3, PIEZO2, ANTXR2, TRIB1, EML6, PLEKHG2, STK24, ABCA10, MAML2, DPP4, NUCLEOLIN, SIPA1L2, MITF, DLC1, FOXP1, ACTA1, AOPEP, KCND2, SQSTM1, MARCO, ACSL1, B4GALT1, GALNT17, L3MBTL4, ABLIM1, COL12A1, PCOLCE, APOL6, ADAMTS1, ITGA9, PCNX2, SLC24A3, VSIG4, DOCK11, SGCG, STAC, BMPER, TRIM5, PLEKHA1, STARD13, TNXB, CEMIP2, KIRREL3, BCL6, ALCAM, MAOA, FRMD4B, NEGR1, FAM180A, ASAP1, SYNE2, PDE7B, BOC, ANPEP, PSAP, IFI27, ZNF423, SEMA3C, ITGB5, ROR1, IGF2BP2, MYO9B, LDLRAD3, RFX2, ZFP36, PTGIS, KHDRBS3, NSUN7, NCF1, PLXDC1, CCDC88A, NREP, DGKI, ADAMTSL1, MYADM, ADAM12, AQP1, SPATS2L, COL1A1, DCN, DUSP1, RRP12, GAS7, MFGE8, EBF3, SVEP1, EEF2, KLF12, FAM135B, CST3, EFNA5, CNTNAP3, MYBPC1, FXYD6, THBS1, STK10, CLIC4, ARL6IP5, FOS, QKI, C3, STPG2, ASAH1, MRTFB, ACACB, EMP3, EMB, H1-4, PLAC9, SYNE1, ABLIM3, EML4, FAXDC2, CITED2, COLEC12, MYO10, PPP4R4, TTN, CYBB, WDPCP, HIF1A, CPNE4, AGBL1, GALNT1, ZCCHC7, ZNRF2, RCAN1, WWC1, SH3PXD2B, PSD3, ATP1B1, RERG, ELL, RIF1, SPSB4, RHOB, HSPA1B, GXYLT2, PXDC1, DAPP1, NWD2, LRRC37A2, ASTN2, CCL18, RNF125, HDAC9, CCNL1, STON2, BZW1, SH3RF3, ANKDD1A, SELP, SRSF7, ANO6, COL1A2, ANXA4, GPRIN3, C12orf57, PLOD2, PHLDB1, FGD6, SLC18B1, NKAIN3, SLC9A9, LEPR, ACTG1, ITGA11, GAREM1, LSAMP, CD14, ECE1, MGP, NFATC2, ID2, RBMS1, STAMBPL1, LHFPL6, NDRG1, SETBP1, NPAS3, ANO1, NAMPT, ATOSA, S100A10, NOTCH2, SEMA3D, RRBP1, COLGALT2, JAZF1, TNS1, SV2B, ADGRG2, MGAT4A, ABHD12, MPP7, ROBO3, TNNT1, ZSWIM6, HUNK, UST, ZNF385D, GFPT2, SH3GL2, SEMA3A, ITGB8, RPSA, SORBS1, BICC1, FRY, KCTD16, USP53, PDE4DIP, ADAMTS5, SNX9, MAPKAPK2, CHCHD2, P2RY14, SLC7A1, CEMIP, LTBP2, DRC8, SLC9C1, ZFHX3, EFEMP1, EMID1, SYN3, DUSP6, CFAP61, RAD51B, DCLK1, LSP1, PPFIBP1, SH3GL1, APBB2, MBNL1, RGS16, FRMD3, SOX4, TCF7L2, SDK1, GNG7, CSF2RA, DDR2, FREM1, CACNB4, TRABD2B, DIPK2B, MAFB, CTSL, HS3ST2, TM4SF1, KCNIP1, ST3GAL1, COBL, EMP2, CYP4X1, HIVEP3, HSPA1A, UPF3A, PDLIM3, ADAMTS19, KANSL1L, MEIS2, CCL8, KCNQ5, CPAMD8, DSE, SFRP2, SERPINE2, DTNB, CYSTM1, VCAM1, KLF6, ESR1, HSP90AB1, ARHGAP32, SCARA5, TMSB4X, ADAMTS2, TLE4, RIN2, PIK3R1, SLC4A7, WSB1, ANGPTL2, GASK1B, BNC2, MCU, SMOC2, TSPO, CDK17, NDUFB9, ANTXR1, CSMD2, RARRES1, CPXM2, CNTNAP3B, GLI3, PRICKLE2, FAM227B, ADGRG6, DSCAML1, GLI2, AKR1C2, PDIA5, RSPO2, ADAMTS4, FAM20C, LIMA1, NFKBIZ, SULF2, ATP1A2, FYN, P3H2, PLEKHG5, DLEU7, EGR1, ELN, CUEDC1, TNFRSF25, UAP1, HECW2, TTC3, ATP5MC2, MAGI2, POSTN, GRID1, TPST1, ABCA8, ITIH5, PPP1R15A, FCHSD2, MS4A4E, ACTB, LDB2, AMPH, IFITM2, MYH7, WWC2, DEPTOR, BTG1, ZDHHC11, ZNF438, UACA, MFSD6, MIDN, PXDNL, CCBE1, IFI16, STOX2, C1QTNF7, TSC22D3, COL18A1, FAT1, ELK3, COL5A2, ZNF521, ADAMTS6, TAOK3, INPP5A, NFIL3, LMO7, FGF14, CROCC, ARHGEF3, HSPH1, EBF1, KLHL29, SNX13, CD59, WDR49, HLA-DRA, SLC2A3, OAF, RNF24, IGFBP6, UBE2D1, DNAJA1, SERINC5, PARD3B, TGFBR2, TRPM2, ARHGAP24, COL6A3, CADM2, FOSB, PRUNE2, CYTH3, TXN, ZBTB20, SVIP, ZNF609, ANGPTL4, CXCL14, SLC22A23, PDGFD, LDLRAD4, PPP1R16B, HSPB1, NINJ2, SORBS2, N4BP2L2, LAPTM4A, BGN, CYP1B1, ETV6, MCL1, PCDH7, TPRG1, BLVRB, PDE7A, VIPR1, VCAN, C11orf96, HAS1, ZFP36L1, OSBPL10, NOTCH3, ZBTB16, SFXN5, PTMS, SBNO2, LY96, WDR74, RUBCNL, FLNA, SVIL, NFKBIA, RGL1, TNC, SH3BGRL2, MFAP5, JUNB, RAB3C, HOXD3, UGCG, HSPA12A, PTPRK, ROBO1, COL6A2, RYR2, PDGFRB, GPC5, EPHA6, STXBP6, EPB41L2, CR1, DNAJB6, TPM1, ITPR2, AOAH, TBX15, SELE, PLSCR1, CBR4, ZFYVE16, FNDC1, PARP14, FN1, EDF1, AGTR1, MTSS1, CCND3, CLN8, IL2RA, MYRIP, DOCK3, PTGER4, ZNF366, RGS6, NR1D2, ARHGAP6, TUBB4B, TTC7A, AGAP3, JAM2, AGMO, CSGALNACT1, GOLGA8A, STRN3, LRRC1, FGD5, B4GALT5, SGCD, AVL9, P4HA3, CD34, LRCH1, CAMK2D, RHOBTB3, PTPRD, DNAH14, FGF13, RCC2, FTL, FILIP1, HNRNPDL, DENND2A, PLCB1, MYO1B, COL3A1, SAT1, NNMT, CMYA5, RPL4, AKAP12, FAM20A, CCDC80, SFMBT2, IFNAR2, LPAR6, PLXNA2, ANKH, PLEKHH2, RGCC, ELOVL5, IGF1, LAMA2, PLPP3, PDE10A, PAPPA, COBLL1, S100A4, ANOS1, ITGAX, RND3, SLC40A1, KANK1, PTK2, TGFBR3, IER2, NRP2, PLEKHA5, ELOVL7, SUSD4, HMOX1, PRRX1, COMP, GSN, PRKG1, FERMT2, VEGFC, SPECC1, ENO1, AFF1, FOXO1, XG, DNM1, TMBIM6, CD9, ADAM15, SLC45A4, GPC6, LMNA, FCHO2, TGFBI, RTN4RL1, GLIS3, LRFN5, PPP3CA, THSD4, ANKRD44, DOCK4, MAP1B, WWP1, TSPAN5, SPON2, SPSB1, FRK, CHN2, IGFBP4, BASP1, GNAS, NTN4, NHSL1, GALNT15, RPS6KA3, NOX4, CRIP1, STOX1, GEM, ARHGAP28, PRKCA, NAV1, ATRNL1, TPM2, FABP4, RNF150, GYPC, MYO1D, FGF7, PPARG, GALM, NEO1, SLCO3A1, BANK1, NOVA1, MGAT5, PTPRO, XAF1, ALK, PPIA, DLG2, SERPINB9, RAP1B, STARD9, CCDC186, GPHN, FAM110B, ORC2, RASA3, FLRT2, BHLHE40, MFSD1, EXT1, S100A6, TRMT9B, ITPR1, ARHGAP31, SYNDIG1, PRKCH, PLD1, TIMD4, IGFBP7, SMAD1, FGD4, CRLS1, ADGRA3, SOCS3, BMPR1B, PTPN2, HSP90AA1, SLFN5, AHNAK, ELL2, FAR2, DOCK9, FBN1, ZNF385B, GFRA1, RPLP1, GAB1, GNAI1, SASH1, TCF4, NCOR2, SNTG2, SPC25, CNTN4, SCN9A, USP36, ARHGEF10L, LAMA4, TRDN, RBPJ, TTLL7, ARL4C, FOXP2, MAMDC2, LRP1, SMIM14, NRIP1, DST, PRSS23, RFTN2, CCN2, IL12RB2, EMP1, MYL12B, SRGAP1, AUTS2, TOP1, XYLT1, SLC11A1, SRGAP2, MGST1, MT1E, ACYP2, TNFSF15, CD36, EMCN, ERG, MECOM, TIPARP, DOK6, COL11A1, CSF1R, PDZD2, SRPX, TACC2, PIK3R3, MERTK, KLF4, ENPP2, PDE3A, DIP2C, TBC1D22A, ADGRB3, ACTN1, CHD2, PALLD, LITAF, BNIP3L, DENND3, KCNIP4, PDK4, RPL5, ATP2B4, VIT, TRPS1, VIPR2, SIRAL2, PYGL, BMPR1A, SERF2, ST6GALNAC5, NCKAP5, ITGA6, GUCY1A2, CEBPB, OSMR, CRADD, SEMA6D, CAMK1D, VWC2, SLCO2B1, PTPN14, SEMA3E, PTPRB, PRKD1, SLIT3, PELI1, MRC2, DIAPH2, FLI1, NEURL1B, PTPRS, CELF2, PLXDC2, SGMS2, UGDH, SIK2, CREB5, ST8SIA4, MAP3K1, CAPZB, DPYSL3, KYNU, CFD, MAP3K8, CBL, SRRM2, COL5A3, ENTPD1, RANBP17, KANSL1, WWOX, ZEB2, TSPAN2, GPX3, RAB31, CDK14, PDE4D, JUN, UTY, RFTN1, TENM4, UTRN, CFAP69, TXNIP, GRB10, ABLIM2, CYRIA, FABP3, LIPI, ATF3, TRAK2, COL15A1, CALR, ABI3BP, ANKRD10, EDIL3, COL8A1, TOGARAM2, ARMC9, H2AC18, FAP, GFRA2, CYYR1, H3-3B, SOX6, PLXNA4, MPDU1, MAF, FCGRT, PCOLCE2, DNAH6, TMEM273, MAN2A1, XRN2, CTSB, KLRD1, TMEM163, CTNNAL1, EAF1, TENM1, HRH1, SAMD3, CDON, KCNT2, CLEC2B, MGST2, ABCB5, LIMCH1, BTG2, ZFAND5, VMP1, DDX21, CAB39L, EEF1A1, FAT4, ANKRD28, MYPN, ADAMTSL3, EGFR, LGALS3, LHCGR, NAALADL2, CBLB, DISC1, EBF2, EXOC6B, ADAM9, DISP1, SLC16A10, APBB1IP, ITM2B, SLC6A6, ADD3, SERPING1, PLA2G2A, HLA-B, MAN1C1, TMTC1, SPIRE1, DMD, FAM13A, KALRN, THBS2, PRICKLE1, TENM3, STRADB, DAAM2, PDZRN3, WIPF1, GADD45B, RUNX1T1, NINL, ITGA10, PMEPA1, KLHL13, KCNMA1, IGFBP5, GLDN, ARHGEF10, SOBP, MYL6, HLA-A, CADPS2, DAB2, MPP1, ENOX2, SERPINF1, SH3D19, KCNJ6, VASN, SORCS2, UBASH3B, TUBA1A, SNCAIP, SNED1, CD83, TMEM108, RAB11A, CHSY3, HIP1, FTH1, RASAL2, TEX14, NAA11, FHIT, RPL31, TXNRD1, H2AC6, SLC1A7, GLUL, PMP22, RCSD1, TUBB2A, AMTN, TRAF3, MTHFD1L, DPP6, MED12L, THRB, TCF7L1, EEF2K, NLK, TOX, ETS2, SNX10, NOSTRIN, TIMP3, TPH2, PLTP, ABCA6, LGMN, CLIP4, IL16, ASAP2, YBX3, APBA2, SIPA1L1, PLXND1, RORA, SH3PXD2A, VCL, SELENOP, ITGBL1, ACKR3, ECM2, ACTA2, PSEN1, ROR2, WNK1, KCNH1, GALNT10, ANK2, ZNF462, MBOAT1, CHST11, CAPG, CALCRL, PABPC4, PID1, KCNAB1, PFKFB3, NAV2, PCDH17, SLC1A3, MRPS22, COL14A1, MAP2K3, ZNF608, PPP1R27, ZBTB7C, RBM25, CRISPLD2, ASPN, ROBO2, SDC2, EPHA3, SLC8A1, PTPRG, RETREG1, RBM47, CCDC39, CACNA1C, PARP8, FAM117B, AFF3, SOCS5, EYA4, LAPTM5, CDH13, ADGRL2, PCDH9, MICAL2, HOOK2, PIM1, SEZ6L, CD63, FKBP5, H1-10, BMAL1, PCBP3, SEMA5A, GABBR1, SLC6A1, ABCA1, TACC1, CYBRD1, KIAA1217, EEPD1, STT3B, CXCL12, CD163L1, ARRDC3, SAMHD1, CEBPD, ZDBF2, MBP, IRF1, HDAC4, NPL, ECHDC2, AHR, HIVEP2, ARHGAP10, ITGAM, DGKG, ANKS1A, ENOX1, TACR1, EPHB2, ARL17B, TBC1D12, SAMD4A, RUNX1, HNRNPM, ADGRL3, MDFIC, PTEN, LPAR1, PRG4, TRIM47, EPAS1, TENT5A, CFH, MYO1E, PDGFC, EVL, PABPC1, HTRA1, CTTNBP2, TNS3, COL6A1, EZH2, FSTL1, ATP6V1H, PER3, MCTP1, SPARC, SYTL2, THBS4, ZCCHC24, CUX1, PPM1L, NFATC1, MAP3K5, STK3, ABCG1, CNST, CTSC, NHS, F13A1, WARS1, FUS, MTUS1, DDX3X, DPT, CD44, TPT1, CCN1, PREX1, ST6GAL1, NRP1, RGS2, ITPKB, MMP2, SGK1, PLSCR4, MACROD2, SIRPB2, KLF2, COL5A1, NFIA, DAAM1, CLEC12A, ARAP2, PLAGL1, LYVE1, ZMIZ1, SERPINE1, TBC1D14, PRELID2, RBMS3, SPTLC3, NUAK1, ADAMTS17, DIAPH1, PLCL2, THSD7A, RPLP2, CHRM3, NPAS2, SERPINI2, ESYT2, GHR, ENAH, SH3BP5, UBC, ANGPTL1, CD99, SOX5, OPHN1, RIPOR3, CPED1, GALNT2, MS4A14, GMDS, SPARCL1, SAMSN1, ANXA1, MYO5C, SGIP1, SRGAP3, OLFML2B, RASA4, IER3, ANKRD1, ATP13A3, TERF2IP, GPRC5A, RELT, CALCOCO2, VAPA, CMIP, LGR4, AEBP1, LRMDA, RAP1GAP2, RACK1
Column: pwad060_suppl_supplementary_tables_s3.xlsx-Human_snRNA-seq-Unnamed_2

Genes (11): IRF6, HLA-C, BMAL1, ADAMTSL1, MMP9, SH3GL2, NRG1, RUFY4, OLR1, ADAMTS19, WIF1
Column: pwad060_suppl_supplementary_tables_s3.xlsx-Human_bulk_RNA-seq-Aging-related_differentially_expressed_genes_identified_in_bulk_RNA-seq_of_human_synovium; pwad060_suppl_supplementary_tables_s3.xlsx-Human_bulk_RNA-seq-Unnamed_1

Genes (1938): KCNG1, RAB3A, GPR4, ZFAND2A, SUN3, CLEC2B, FHL1, ADGRA3, GTSE1, VGLL3, FOXD1, TVP23B, SGK1, EFNA5, ESM1, MNS1, PSD4, OXTR, NOX4, CSDC2, PGAP4, DBF4, MAF, GDF5, MELK, TM7SF2, ARHGEF26, PCNA, MAGEH1, FANCD2, CRHBP, EBF3, AOPEP, MYB, LIN7B, AURKB, CUBN, SLC6A15, SCN2A, ALDH8A1, PDZRN3, H2AZ1, CXorf38, ASNS, WIPI1, PENK, ANKZF1, STEAP1B, SHMT1, EXOC6, MRGPRF, EPHB3, CENPE, FIBIN, SRPX2, TRABD2A, INHBE, RALA, NKX6-1, PANX2, PKN3, GATA3, SESN3, HIF1A, KGD4, NMNAT2, COQ2, GPRIN1, ACTN1, TMEM158, HRH2, LRRC34, MGARP, HJURP, SH3PXD2A, GALNT14, CALHM2, E2F8, ENTPD7, DPYD, ECHDC2, CNKSR3, MAMDC2, RAD51, LBH, KCNJ2, NMT2, SCUBE3, CAMK1G, WARS2, NTAQ1, TUBB2A, ORC1, SEMA3C, SIRPA, FMNL3, PVR, TMEM35A, GAS2L3, FST, IL20RB, PIK3IP1, ZNF440, MBNL3, CD37, ECHDC3, TSPYL1, LRP12, FAT3, PAPPA2, ATP10A, SLC35F5, APLN, GCSAM, TWIST1, PSTPIP2, TACR2, ACVRL1, OBI1, PKP2, IRF6, GGT5, CCDC15, AP5Z1, ULBP2, COL7A1, SOCS1, PAQR6, LXN, QPRT, SLC26A2, HRH1, NDST1, HAUS4, MCUB, SYT11, TMPO, TOP2A, CXXC5, MACROH2A2, ZNF503, IL32, NQO1, PDE7B, TNIP1, IGDCC4, CLGN, ARRDC3, NUDT15, CHEK1, WDHD1, BEX1, DLX2, MIOS, RIN1, SORCS2, OTX1, RAPGEF3, CTSZ, ARHGAP11A, FLNA, CASP4, PAPPA, CENPK, LOC124900467, RBPMS2, ABAT, NTSR1, FAM111A, HERC6, POLD1, PSIP1, RHPN1, PDE1C, STC2, CDCA2, CLDN1, PRIM2, ARHGAP26, PRUNE2, RGS5, MSMO1, SEMA3F, ADAMTSL5, SERPING1, ADM2, HIRIP3, RUSC2, CCNB1, ADORA1, SKIL, NCOR2, CDKN1B, EN1, EZH2, TNIK, DSE, TSPOAP1, ZNF350, RAB6B, ACOX2, SIX1, ALDH3A2, DEPDC1B, TONSL, NOVA2, C1orf21, PLSCR1, GDF15, FAM50B, FZD7, CKAP2, WFS1, CEMIP, VAT1L, KCNK2, SENP1, SPINK5, BTF3, OLFML1, RRM1, ARNT2, EPB41L2, STRIP2, TUFT1, DUSP8, CDC42EP4, ZBED3, SVIL, ATP6V0A1, SLC51A, NUSAP1, TNFRSF10B, JAM2, PRKCH, MAFK, COL15A1, DNAJB4, FUT8, MYLK, PTPRB, VLDLR, ATP7B, SMC4, PBK, ATAD2, KCNF1, FAXDC2, TMEM178B, PPP1R13L, FAM110A, LAMB3, TNFRSF1B, CYTL1, SLITRK6, CIP2A, SAMD9, SPTBN5, TROAP, HMGB2, MFGE8, FCHO1, MXI1, SERPINA9, WWC1, SLC5A12, DDX39A, MAB21L2, MAP1A, COL4A6, KHDC1, GALNT17, GRPR, PRRG4, ITGA7, SLC37A1, FGD4, SPON2, DSN1, ZNF714, DDIAS, CYP27C1, ZMAT1, PLEKHN1, ARPIN, EDNRA, INAVA, LIN9, GPAT3, CEP55, ACP7, EFNB3, PIM1, THSD7A, MAP3K10, PCDHGB7, SELENOM, CENPW, ITPRIPL1, PRPS1, ZYG11A, ATP6AP2, VCAM1, ADAMTS15, FOSB, PARP9, GRIPAP1, CXCL1, IL17RD, NEK2, KCNA6, LRP1, ADAM19, GFPT1, CFAP96, TOM1L1, PLK4, LMNB2, CARD6, ADAMTS12, CFAP44, TFPI, PKP3, DIRAS1, AGK, LMNTD2, XRCC2, DGKG, BPGM, LPAR1, LAMC2, MEIS3, NUDT11, C6orf132, SEMA7A, STAT5A, CTNNAL1, ULBP1, MCM5, PRR5L, SLC7A14, PPP1R13B, IFI44L, LIG1, HAUS1, KRT18, LOXL2, RCC1, SPRY1, NAV2, IFNGR1, PRIMPOL, IFIT5, CD276, NUF2, TCAF2, APCDD1L, SLC2A13, ABCA3, ACKR3, SLC16A3, MAP2, ADAMTS5, GLIS3, DAPK3, ATF3, LIMS2, TMC6, ZC3HAV1, PTPRM, FAM222B, CA11, DGAT1, PASK, TTK, GPR19, GHDC, PXMP4, EPB41L3, ZWILCH, TGFB2, IFIT1, OAS3, CMKLR1, PCDHGA10, KLF7, GBGT1, DOCK6, ZC3H12C, SMC2, BUB1B, REXO5, POMT2, FBXL16, MBP, UST, MELTF, MCTS2, EFNB2, LONRF1, ZNF253, KIT, CDCA7, STMN1, LTBP2, FAM167A, APOBEC3B, SYT7, INPP5F, C1orf198, GARIN1B, CFI, EBF2, FLNB, NRXN3, KIAA1671, CTHRC1, HNRNPA2B1, ATOH8, CHTF18, CKAP2L, DPYSL4, XYLT1, PRRX2, C18orf54, DAAM1, PXDC1, OPTN, BRCA1, RTTN, ABCC9, MYEF2, NET1, CMKLR2, ZNF619, RNF157, ZC3HAV1L, TK1, CCDC18, GNAT2, GRIN3B, GABRB1, PHF19, GBP2, CSRNP1, CKS2, PDLIM2, LBR, KDM7A, ARRDC4, SMAD7, MAD2L1, CCDC152, HIPK2, PRKAR2B, RBM43, SLC14A1, MTBP, PLPP3, RAD54L, LARGE1, MMP3, PPARG, SDC2, FBN2, NRN1, ANOS1, CYYR1, CSGALNACT1, GPR85, BAALC, CNTN3, CDC42SE1, JRK, JAKMIP2, PTPRE, IGFBP7, KTI12, H3-3B, TOX, PAQR5, NR5A2, NPTX1, H2BC12, CCN2, ARF4, PDIA5, CBS, CCDC71L, HMGN2, H2BC4, IL1B, SCG5, THY1, STAM, ZNF44, TUSC1, RAVER2, SLF1, HIVEP1, GABRA5, DUSP1, NSUN7, PTTG1, GRK4, VCAN, GPRC5A, CHML, METRN, MCM3, TFCP2, GSDMD, KIF11, KCTD12, SDK2, SLC7A7, SEMA6D, FAM219A, LMX1B, NNAT, MCOLN1, HELLS, PAX3, GADL1, LRFN5, TMEM119, ADAMTS18, NBEA, PACS2, DAAM2, MT1E, KIF20A, H2BC11, MYLIP, PUF60, TFAM, RIOK3, PTGER2, NCAPG, KANK2, TMEM200B, NLRP3, RPL39L, TSEN2, DENND11, CD83, ADA, FOXRED2, CAV2, ASPHD1, POTEF, CENPP, NUDT19, HLA-A, MICAL2, MOXD1, DRAXIN, KDM4B, NDFIP2, RADIL, ZDHHC23, KIF26A, BLCAP, TLR2, SDK1, CCDC150, RNF144A, ALPK2, HK2, H1-10, CDR2L, FBLN2, NHLRC3, MADCAM1, ST8SIA1, GPR155, SNTB1, PTCHD4, ARSA, ALDOC, LPCAT2, MCM7, LDHD, CDT1, BMP2, MSI1, APC2, TINAGL1, DHRS3, VSTM2L, ACLY, SLC7A5, PIK3CD, ERRFI1, ARHGDIB, CENPM, RIPK4, SLC16A4, ASS1, NUP35, KCNC4, CDC25C, IGFBP6, SERPINB9, GSTM4, HASPIN, PLK1, MDFI, PLCB4, PFKFB3, CPEB4, MAB21L1, NFASC, PATZ1, MMP24, C2orf92, ZNF853, RBBP8, P4HA1, P2RY6, PCDH18, OSTM1, TRMT9B, C1QL4, CENPC, C11orf87, KCNQ3, KIF18B, SLC7A2, KRT8, EPHA7, GPR135, RFC5, PCYT1A, PRDM16, PIP5KL1, MAPK8IP2, LDHA, LOX, BDH2, TBKBP1, GRAMD1C, POLD3, FAM161A, MYH14, CAP2, COL6A3, WNK4, ARHGEF39, ARHGAP19, C8orf88, NOL3, SHISA3, DSCC1, SULF2, PRKG1, DACT3, STYK1, EHHADH, NGF, DPPA4, COL1A1, ICAM1, ZSCAN18, PLPPR4, LIMS1, GNG2, ESPL1, ZNF367, B3GALNT1, RTKN2, HUNK, CALCOCO1, MCM6, PRDX4, TMEM71, NCAPD2, CDK1, BCAM, TMEM154, TIMP3, CDCA5, GDNF, NUDT1, MDK, GCNT4, SASS6, UBE2S, PPFIA4, PLEKHA4, FOXF1, ABCA2, PGM1, MND1, KCNN4, PAQR8, SERPINA1, SLC12A7, NCF2, BTN3A2, SVEP1, PLEKHG3, NFYB, GEN1, CBX5, CHPF2, FAIM2, ANP32B, BNIP3, KIF22, CCNB2, VWA5A, ZFPM2, PRR11, MYO1D, BHLHE40, APBB2, POC1A, CENPN, PLOD1, POFUT2, LIPE, DDX11, ITGB4, NXT2, TMT1A, SEMA5A, CSMD3, NDP, MKI67, MTUS1, MIS18BP1, PTGIS, MYBL2, CENPU, ANLN, RSPH3, INSIG2, RAG1, POFUT4, MSRB3, SYNE2, ZDHHC9, ANKRD18B, IFI44, DDAH2, FAM20C, H2AC6, MAP3K20, PDK3, ERO1A, STX1B, SNX16, PLA2G4A, H2AZ2, ANGPTL4, SYT14, GATA2, HSF2BP, TNFRSF11B, CHAC1, CFAP70, DMC1, LRRC8B, HBEGF, FOLR3, PEX5L, CHIC2, DYNLT4, ADAMTS2, LYPD6, MRPS6, PAPSS2, PLPP4, PIEZO2, TSPAN13, KCNC3, ITGBL1, ACACB, CLMN, CNTNAP3, HFE, CEP128, SORBS2, RGMA, NASP, RNF182, POLQ, FAAP24, TEK, FANCL, RMI2, TRIB3, UCP2, ATP8A2, CDKN3, TENM2, NAP1L2, COL3A1, SMC3, RFX8, LRRC20, HAT1, DYNC2I2, SLC9A9, OR2W3, CTC1, HROB, GDF6, PRKX, CYBA, PRIM1, LMNB1, SLC25A29, TAGLN, C4orf33, SP140, TCF19, STAMBPL1, KCNAB3, CELF2, VDR, DNAJB9, WDR62, CPQ, FOSL1, CEP152, SSX2IP, CLCA2, FAM131B, HCLS1, ELAVL2, MCM10, POLB, GCNT1, MEIS2, FBXO27, YPEL2, LRRCC1, TBX20, CDK6, RNF144B, COG6, AQP5, SGMS2, ITGA8, WDR17, WDR72, PARP1, ARMCX3, PREX1, SGCD, DLX6, MYOM3, MAP6D1, MEIS1, SPC24, ERI2, CLU, H2AX, HNRNPA1, PAXIP1, HAUS8, ZNF880, COLEC10, H2BC5, CACNB4, ZNF138, PM20D2, MAPK11, MIS18A, GADD45B, BRCA2, ZNF804A, RANBP1, COL12A1, NTM, PHC3, DTX3, RASSF8, CLIC3, ECT2, MAT2A, WNT5B, BRD8, PTPRU, IGF2BP3, EXOSC9, PCK2, GDAP1, NSD2, SLC36A1, PELI2, PPL, COL11A1, CORO1A, ADAM33, RASSF7, ALPK3, CGA, NPAS2, SPRY2, CRYBG1, NOMO3, DNAJC22, EMX2, OAS1, CACYBP, CCNA2, COL8A1, RASGRF2, ACTBL2, HMGCS1, FGF1, GPR132, UBE2C, EMP2, ALOX5AP, ACHE, ADAMTS1, HOXB3, HSD17B11, CLMP, NCKAP5L, CCDC184, CDH23, PPP2R2C, VAMP2, GAL3ST3, P4HB, VRK2, ATP10D, PABPC4L, IL31RA, CPM, SLC7A11, USP54, SCML1, BRI3BP, BMPER, PGRMC2, FLG, RILPL2, PTGES, ZNF668, HNRNPA1L3, HMGA1, PRXL2A, MSH2, C3orf52, SHCBP1, PITX2, ZGRF1, GPC2, THBS2, TNS1, GHR, TCEAL2, MOK, ZNF785, MFAP3L, CENPA, FAM169A, ARCN1, ETV4, SH3BP5L, PALMD, LRRC32, TRAIP, RHNO1, GULP1, TRIM59, SAMD5, SPTLC3, OPCML, GALNT1, GREM2, NKX3-1, DMD, RNF208, NOVA1, CENPV, PLEKHM1, CHPF, YPEL1, ADAMTS16, POSTN, HHEX, NES, GPX7, PLXNA2, NABP1, RRAS, KIF24, KIF23, GSTM1, RUNDC1, TBC1D8, MACIR, DDX19B, POLA1, ANKRD37, ZNF675, RRAD, TMEM106C, IMPA2, PCDHGA11, COL1A2, CDO1, SVIP, RGS17, AHR, ADGRF5, TRPV2, TM4SF1, IL6, NEFH, VRK1, IQGAP3, UNC5B, THAP7, GINS1, RBL1, FRAT1, SERPINF1, DPYSL3, DLG1, MGMT, HOXA3, KLHL13, INHBB, EEPD1, MAP2K6, IRX3, TMEM198, CLSPN, CXADR, ZNF469, SALL2, C5, GEM, ATOSB, AASS, ZNF599, PRPS2, SIAE, KNL1, PLPPR2, ARLN, SLC17A5, ERCC6L, FBLN1, ROR2, TMEM92, C6orf141, SLIT3, RUNX3, NUP107, GFRA1, VSTM4, GRIA3, CDC25B, PDGFD, MCM4, SAMD9L, GABARAPL1, EXTL1, SEMA3D, MSRA, HSPA2, TNFRSF10C, HAPLN1, PID1, MTHFD1, CPNE7, PSG4, SGO1, IGF2, SAT1, DNER, DGKI, PDGFRA, MCM8, TMEM63C, TOM1, TGFBR2, PIERCE1, SMAD3, PPME1, TRIM58, SNRPN, SAAL1, SSTR1, DZIP3, CLDN11, E2F1, PMEPA1, HAUS5, TICRR, TGFBI, LDB2, FRMPD3, FAT1, LUZP1, ECE2, MAP3K7CL, FBXO5, PODXL2, RUMY2, PTN, COL5A1, TIMM8A, E2F2, CALD1, DSC2, FAIM, AURKA, HTR1D, GARS1, SPOCK3, DTX4, F3, KIF18A, PEG10, FRZB, UBE2T, EIF4H, NCAPH, CENPO, SLC12A8, INKA2, CEP70, ORC6, CLTCL1, TBC1D2B, LRRC49, WNT5A, SERPINE1, ARL6IP1, DENND3, MTERF3, CLSTN3, CYP26B1, C21orf58, DSP, ARFGAP1, ESCO2, PPM1K, COPZ2, DNAJC1, ADGRL4, PIGZ, TPCN1, TNFAIP2, KRT7, GAS7, HGF, TYMS, C7, RFC3, FBXO43, SLCO3A1, STARD4, SHANK3, NCAPG2, CTTNBP2, SPAG5, SPX, PICALM, SMAD6, ALDH1A3, CACNA2D4, GEMIN2, JDP2, PEA15, PDE3B, NEURL1B, ZNF239, GAS1, PLP1, DUT, MXD3, TRIP13, TMC7, RAD54B, ASF1B, ADAM12, EXOSC8, RHCE, DOCK3, PLAC8, ZNF711, NIPAL4, TSC22D3, IL1RAP, AFF1, FOXO1, BTBD19, MMP14, BMAL2, SULF1, SLC46A3, RFC4, RAMP1, DTL, PTX3, TMCO4, PLCL2, NYNRIN, TCF7, KCNK6, FAM111B, PDLIM1, BBC3, OPN3, PCBP3, HOXA2, GIPC2, SAPCD2, FAM174A, UBR7, BTN3A1, BICC1, PPP1R3B, PLOD2, IL1R1, TMX4, HYLS1, DBF4B, PROSER2, NREP, ASPM, DORIP1, CCND2, FOXF2, EFEMP1, SPATA13, TBXAS1, USP1, ZDHHC2, MOCOS, SLC44A5, CDC6, SNCA, RNFT2, KITLG, BCHE, KLF4, ELOVL2, TOP6BL, TPM1, FANCA, INCENP, HSPA4L, ID1, SKA3, CCNE2, P4HA2, CSMD2, FLRT2, TIE1, MARCHF4, TAF13, GNG11, RHBDF2, DHFR, A4GALT, DLG3, QPCTL, CCL2, PSRC1, SDHAF3, ATP6V0E2, SUPT16H, CENPI, BCL2A1, LATS2, RAB11FIP5, THBS1, DDB2, COL9A2, GINS3, GUSB, ICAM5, SLC1A4, CHAF1A, ORMDL3, LRP4, SNED1, TMEM106A, NR4A3, MROH1, GMPR, OLFML2B, EBI3, GBX2, DISC1, BOC, GREM1, ITGAV, COXFA4L2, CDC7, MMP1, FHOD3, RIN2, NUAK1, KNTC1, LYPD1, SHC3, GAS6, MFSD6, SYNPO2L, ZNRF2, KCTD11, NDC80, NXPH4, BLZF1, FIGNL1, SEL1L3, TIMELESS, NEDD4L, EPAS1, FAM89A, BMERB1, PLK3, FLT1, ZNF511, DEPDC1, MEMO1, PAX8, PITPNC1, NEFM, EPS8L2, TGM2, NFATC2, GAREM2, GAS2L1, PHLDB2, C1R, TCF21, CSRP1, TPST2, LHX8, NEMP2, BUB1, EGR1, FOXL2NB, MTSS1, FANCG, SHROOM3, PRSS12, AIFM2, PDCD4, NDRG1, FNDC3B, F11R, PARPBP, SGO2, PNMA8A, PCDH1, ADAMTS14, LPAR6, ILDR2, COL4A2, CCPG1, ITGA1, WEE1, SLC24A5, CCNF, JAG1, ANGPT2, CENPF, SLC9A6, NR4A2, DGKA, CHDH, ENTREP2, DLGAP5, MAP3K5, SEMA6C, BLM, TMEM217, GYS1, SLC43A2, PPIC, NEK3, TMOD2, ZNF22, NEIL3, CAMK2A, RGS4, GALNT15, SUV39H2, C3orf70, KIAA0586, BFSP1, SH2D4A, SLC2A1, SPTBN2, ANKRD45, BRI3, KMT2A, RECQL4, CPA4, KIF14, ID4, RPA3, PCLAF, GMNN, EME1, PLAT, DDIT4L, SERPINB2, ATP13A2, SIPA1L1, NFIX, ELFN1, UNC13A, EVI2B, MAGEB17, IGFBP3, HOXA1, SSBP2, GPR37, HMMR, LMF1, DPP4, PTHLH, AHRR, FEN1, ALDH1L2, CDC45, SQLE, MMD, LIPG, GNG4, CDKN1A, CAVIN2, SEMA3A, CTSC, NTNG1, THBD, PALM3, SLC43A3, FADS3, MBOAT1, TSPAN9, GINS2, SMURF2, ARSL, SPARC, TRIM69, MTHFD2, RACGAP1, CRISPLD1, GABRA2, COL4A1, EBF1, PITX1, TMEFF2, PHLDA1, TACC3, CNTN1, BDH1, NNMT, FANCE, SIK1, LRRC2, LIF, CXCL12, PQBP1, FKBP5, RAD21, SLC22A15, SCML2, HOXB2, RIBC2, FMN1, ZWINT, PDLIM3, EDIL3, NCAM2, COL27A1, C1QL1, CDKN2B, VIT, PCED1B, BARD1, HTRA3, CDH2, TLR4, TET1, BCL2L11, ITGB1, EPHB6, CENPQ, HES1, SPOCK1, CDKN1C, BOK, KRT15, SCARA3, NID2, PRICKLE2, CCDC34, BTG2, C4orf46, DNA2, POLE2, RBP1, GRTP1, ZNF502, SUSD6, ADAMTS19, ACOT9, LITAF, CTSV, ODAD2, THEM6, TEDC2, TMEM74B, BRIP1, SLC35E1, LGMN, FBLN7, ZNF622, ARHGAP6, ELMO1, PDGFA, NR1D2, DIO2, ZNF829, PCSK7, RNASEH2B, GPD2, PCDH17, ZFYVE28, C5orf46, EDN1, ARHGAP9, CENPH, CHAF1B, ETV1, RGL1, ANKRD1, NCAPD3, CRACD, SPRN, SORL1, NLGN4X, ARHGAP31, APOE, SPINT2, DPYSL5, SLC10A4, PPID, MFAP5, PLCB1, PDZD7, PDK1, ANXA10, DLX5, GPSM2, SKIDA1, SULT1B1, KCNJ8, SH3KBP1, SKP2, ID2, PWWP3B, SOCS5, ISOC1, FBXO2, MAP10, INPP5J, SACK1D, TRAM1L1, SLCO4A1, ITGB3, IGFN1, TRIM22, SOCS3, SNAI2, ALPK1, DACT1, MMS22L, CNN1, STIL, NIPA1, HSPG2, SFXN2, MAPK8IP3, RHOJ, WSCD1, NOCT, H1-0, S1PR1, PCDH19, CERCAM, HOXB4, ST6GAL2, CEP295, ENC1, CCN4, MN1, DSC3, TRH, APOLD1, MCM2, MYH10, CIT, KIF20B, MAOA, STK33, KHK, KAZALD1, KDELR3, STX3, C2CD5, MYORG, TMTC1, ANK2, NPAS1, ITGB5, PIMREG, RCAN1, NIBAN1, FANCI, MNMIP1, NLGN1, ZNF544, ZNF300, DLK1, PSAT1, CDC25A, KIF26B, TBX2, GINS4, PRTFDC1, LPAR4, RAB27B, PRC1, A2M, ADCY5, FKBP14, KCNQ5, ATP8B3, HOMER3, MARCHF2, IFI35, COBLL1, TCN2, TLL2, CSRNP3, WDR76, SANBR, PINLYP, DUSP3, THSD1, PLPP2, AMOT, SELENBP1, FOXP2, ZNF724, TOPBP1, ARRB2, KIF4A, HSPB8, TBC1D2, FBXO4, LMCD1, PKNOX2, BIRC5, BMP1, CDCA8, MYPN, HEY1, BRINP2, HMGB1, PRDM8, APLP1, PDE5A, POGLUT2, APLP2, FAM162A, LRRC17, SLC40A1, NR1H3, KIF15, LPAR3, MINDY1, ST3GAL2, HERPUD1, PBX1, SOX11, GLCCI1, HES4, TNNT1, ZNF385D, ZFP28, DKK3, HSPB6, MXRA7, CPPED1, GAL3ST4, PMP22, ZNF568, MMAA, ITGA5, SOCS2, NR4A1, CADM4, RAD51C, PTMA, IFITM1, PGM3, GUCY1B1, CNTRL, GDPD5, PDE4B, S100A6, PTPRR, ALKBH2, RELN, SKA2, ANXA9, SMAD9, STRBP, CLIP2, ST6GALNAC3, SERTAD4, KLHL28, ADTRP, NAA16, LSAMP, GATA6, TMEM134, SLC12A6, CALU, RNASEH2A, ADCY1, IL6R, SOBP, DSG2, ARHGAP28, MAP1LC3B, PODXL, ZNF273, ARSG, TRANK1, CLSTN2, SLFNL1, KIF2C, SMAD1, HECTD2, ARPP21, GLUL, HMCN1, CDKN2C, TAFA5, CIB2, MAN2A1, CCDC186, TNFSF15, TRIML2, GOLGA8A, CLN8, PHC1, EIF2AK3, IGFBP5, FIRRM, CCDC77, ALS2CL, RBM24, SLC25A20, RFWD3, JCAD, ADGRG1, DOK6, PDE7A, CBX7, CASP1, PTGS1, TG, CKS1B, SPATA6, FSTL3, BAIAP2L1, FUZ, CADM1, FOS, AFF3, PPP2R5B, SLC6A16, NDC1, TGFB1, AK4, HYI, SYNGR3, COLGALT1, BORA, GALNT3, SSRP1, TNFRSF11A, GIPC3, LGALS3BP, LRRC8C, BCL2, SLC41A2, PALLD, FOXL2, UPP1, EYA4, RRM2, SULT1C4, RHOB, FAM13A, SLCO2A1, JAG2, NPM3, PSME1, KRT79, FN1, H4C8, TMEM45A, ROBO4, C1orf54, TNK1, ANK3, IRF7, CARS1, SOX21, RND2, CAMK4, DNMT1, FAAH, NFIB, TIPIN, CHST11, TMEM88, ADGRB3, HHIPL1, MAP3K13, PKMYT1, CAMK1D, TSHZ3, EPHB2, TRADD, IGIP, TFAP4, APBA1, ADGRF1, ATAD5, C14orf93, CDKN2D, PFKFB4, CACNG8, ALDOA, NEGR1, RMI1, C1RL, HMSD, LAMA2, MYL9, SUOX, PRELID3B, DEK, CDC20, DYNLT3, ROR1, RAD51AP1, RGS2, PCSK5, SUGCT, TBC1D8B, HCFC1R1, PLEKHG4B, EREG, TBC1D31, CEACAM19, G0S2, PLEC, SLC2A3, ABCA1, PSMC3IP, ZNF432, SFMBT1, TIFA, TPX2, HPX, BMPR1B, SYNPO, MASTL, LIN7A, USP43, MSX1, GPC1, PAQR4, BCL11A, UAP1L1, VAMP5, PGAP6, GALM, FAP, DNALI1, SCG2, DIS3L, SHISAL1, ARHGEF4, COLEC12, ANO4, AMIGO2, SSC5D, EPHX1, FOXM1, NCKAP5, PIF1, LZTS3, TRIM55, ABHD17C, SLIT2, CDCA7L, ADRA2C, LAMA1, ECSCR, SCD5, PCDH10, INHBA, PARP8, STARD8, SECTM1, DYSF, NPR3, DUSP23, LRRC3, FOXS1, MPP2, DLX1
Column: pwad060_suppl_supplementary_tables_s3.xlsx-FOXO1-knockout_bulk_RNA-seq-Differentially_expressed_genes_identified_in_bulk_RNA-seq_of_FOXO1-_-_vs_FOXO1_hMSCs

Paper: PMC11131031 (part 1 of 2)
